Gene lists read by software from the paper's tables and supplementary files (Rummagene). Names were converted to human gene symbols, whatever the organism studied; row order is not kept.

Genes (6): NEGR1 CAMK2B SLC38A7 PTOV1 PCSK2 FOXD2
Column: ijms-26-02597.nxml-Table_2-Alleles_d; ijms-26-02597.nxml-Table_3-SNP_c

Paper: PMC11942363
